Paper: PMC11406885
Source: Rummagene, which extracts columns of genes from supplementary tables. Genes are given as human symbols even where the study used another organism, and not in the table's order.

Column: msystems.00887-24.nxml-TABLE_1-Genes
Genes (12): MT-ATP6 MT-ATP8 MT-CO1 MT-CO2 MT-CO3 MT-ND1 MT-ND2 MT-ND3 MT-ND4 MT-ND4L MT-ND5 MT-ND6
